Gene lists read by software from the paper's tables and supplementary files (Rummagene). Names were converted to human gene symbols, whatever the organism studied; row order is not kept.

Genes (7): CAMK1, DCK, POLD1, RRM1, RRM2, TRIM31, TRIM35
Column: mmc5.xlsx-Table_S2-Unnamed_11

Paper: PMC11259805
